Paper: PMC10252475
Source: Rummagene, which extracts columns of genes from supplementary tables. Genes are given as human symbols even where the study used another organism, and not in the table's order.

Column: diagnostics-13-01949.pdf-8-Unnamed_1
Genes (12): BCL2 BRCA1 BRCA2 CD274 EGFR FLT4 NOTCH1 PDCD1 PTEN TOP1 TOP2A TP53
